Paper: PMC9067639
Source: Rummagene, which extracts columns of genes from supplementary tables. Genes are given as human symbols even where the study used another organism, and not in the table's order.

Column: pone.0266980.s007.xlsx-ssGSEA-Total_T_cells_baseline; pone.0266980.s007.xlsx-ssGSEA-Total_T_cells_4hrs
Caption: Transcriptional differences were observed across time points following stimulation (**S3 Table**)  RNAseq dataset from BOXR1030 T cells.BOXR1030 or control CAR T cells were stimulated for 0, 4 or 24hrs with plate-bound GPC3 antigen and assessed for global changes in RNA expression by RNAseq. Differential gene expression is expressed in fold change (FC) and p values are reported.(XLSX)  Click here for additional data file
Genes (5): C2, C3, C5, C7, FUT1

Column: pone.0266980.s007.xlsx-ssGSEA-Total_T_cells_24hrs
Genes (5): C2, C5, C6, C7, FUT1
